Paper: PMC11696767
Gene lists read by software from the paper's tables and supplementary files (Rummagene). Names were converted to human gene symbols, whatever the organism studied; row order is not kept.

Column: main.nxml-Table_4-Target_gene_s
Genes (12): CXCL12, IL10, PDGFD, SMAD3, MIA3, PECAM1, ADAMTS7, CD163, RGS5, CCL2, CD40, IL6R

Column: main.nxml-Table_5-Target_gene_s
Genes (10): AGT, CCL2, TLR4, SLC2A1, CETP, PCSK9, SORT1, USF1, PPARGC1A, SCARB1
